Paper: PMC11680990
Source: Rummagene, which extracts columns of genes from supplementary tables. Genes are given as human symbols even where the study used another organism, and not in the table's order.

Column: 41598_2024_Article_82181.nxml-Table_8-Expert4; 41598_2024_Article_82181.nxml-Table_8-Unnamed_7
Genes (5): LIPH, SLC7A4, MLC1, OCA2, FUT1
